Paper: PMC6726683
Source: Rummagene, which extracts columns of genes from supplementary tables. Genes are given as human symbols even where the study used another organism, and not in the table's order.

Column: CAS-110-2973-s002.xlsx-Table_S3-Unnamed_1
Caption: (4221 ± 1595 mm2) without LM (P = 4.09 × 10−3, t test) (Tables **S1**)  Click here for additional data file
Genes (8): CHD9 CSPP1 MIPEP ADAP1 PUM1 ATOH8 ARHGEF1 PHF20

Column: CAS-110-2973-s002.xlsx-Table_S3-Unnamed_2
Caption: (4221 ± 1595 mm2) without LM (P = 4.09 × 10−3, t test) (Tables **S1**)  Click here for additional data file
Genes (9): GET4 ZNF704 SUN1 KIF17 PITPNB PCSK9 TOX3 UCKL1 MCPH1
